Paper: PMC7786910
Source: Rummagene, which extracts columns of genes from supplementary tables. Genes are given as human symbols even where the study used another organism, and not in the table's order.

Column: 13059_2020_2249_MOESM7_ESM.xlsx-diff_up_old_human-ENSEMBL
Caption: 6055 genes that were marked with m6A in the adolescent sample which increased to **7**  Additional file 7: Table S6. List of differentially methylated genes between young and old in mouse and human and list of differentially methylated genes with methylation occurring in alternative 3′ UTR
Genes (937): ZNF585A, MTERF4, SPATA2, TBCK, INIP, LARP7, C16orf95, GTF2H5, ERGIC2, DRC11, EPS15, MXRA7, MYO15A, STRN3, PAQR3, HSPA1L, COLEC12, NUDCD3, ZNF576, UNC13A, LGI2, CNOT7, SRP19, ZNF302, FAN1, CHIC1, ACER2, GLT1D1, TTF1, CARD8, PSME4, ZNF773, ST8SIA5, USP34, IGFBP5, NFAT5, ARHGAP21, ZNF454, UGGT2, ZNF66, ZNF214, ELAPOR2, ZNF84, SLC51A, NBPF26, CLASP1, SNIP1, PTPRD, TBC1D16, DNAJC25, TMEM150C, ARID1B, UBE2G2, SPOCK1, KLK7, USP13, KMT2E, TASOR, RNF145, CHURC1-FNTB, KRABD5, XKR4, BTBD7, RASSF4, PLBD2, XAF1, MSH3, TRIM33, TNRC6A, PLEKHA6, CEP192, ZNF398, VIPR1, HEG1, MAGI3, ATF5, ADAM10, LRRN3, PANX1, XYLB, RNF111, MSANTD4, BDP1, ZNF189, PCYOX1, KCTD1, BTBD10, POLN, CEP120, PLXNA4, SHPRH, RUNX1T1, IPO8, OPRD1, STK35, RIMKLA, TNR, AKTIP, MDM2, TSC1, ZNF211, ENTREP2, MAML1, KIAA1549L, TADA2A, TNRC6C, ZNF675, PCMTD1, RSRC2, DOP1A, VEZT, ERBIN, GAL3ST3, PEAK1, JMJD6, SOCS2, NUP88, WDPCP, GSTM3, SLC9A7, FAM193A, KATNBL1, BTNL9, SLC16A7, SMARCC2, UFC1, MSH6, TAB2, KAT6A, WDR20, ELP2, RAB40B, MRTFB, CTBP2, CENPV, CSGALNACT1, PMS1, OGDHL, DENND1B, GORAB, CHD5, SMARCA4, RAB39B, TYW1, FLT1, TMEM126B, DNAAF10, ZNF570, FAHD2A, PLCXD3, SEMA3A, ZNF251, SAP30L, BMP4, HYLS1, ARHGEF4, PWWP2A, CELF5, SLC24A4, ZNF277, CYP46A1, ODAD4, TPGS2, PMP2, SIRT5, TSC22D2, CEP57, DNAJC10, FAM153A, ILF3, GGCT, RUBCN, PDS5B, CCDC149, ARL13B, TRPC4, PDGFRA, MTAP, CORO1C, CDH11, C14orf132, CREB1, TRIM44, C2CD2, ALG2, MAP3K13, CCDC144A, DCAF5, JPH1, ZNF333, TMEM268, DPF3, MTCP1, YWHAH, AMMECR1L, TRIO, MTR, MYOM2, PPARGC1A, DIS3, TMEM41A, DNAJB14, MCF2L, TIMM17A, ANKRD11, CCDC25, AP1AR, CAMTA1, L2HGDH, SLITRK4, ZNF550, PTK2, MRPS25, FREM2, NOL8, HMGCL, RSAD2, PRKN, IFT54, UBXN7, SLC6A7, GPR55, NIPAL2, CLIP1, LONP2, ARL17B, CCDC148, DRC3, TTC39B, RABGAP1L, ARID1A, CHGA, CHCHD7, ZNF441, NSRP1, ROCK2, MET, ZNF565, SURF6, CASKIN1, ULBP3, NXN, DDX23, CSMD3, PDCL, GVQW3, TIGD7, ZNF711, LSG1, CFAP44, SETD3, ANKMY2, MYSM1, AGPAT3, NR2E1, GNPAT, KCNA1, DPH3, BMERB1, PPP2R2B, APC, B4GALT4, MRRF, TUNAR, WASHC1, CHMP7, ACAD8, SCN8A, ANAPC1, FMN1, NSL1, LYPD5, AJAP1, RRAGC, HMGN3, STAC2, ZNF616, CDHR1, THEM4, VTI1A, LSAMP, CACNG2, TMEM132B, CACNA1A, GOLM1, MCFD2, ZNF814, CACNA1E, HDGFL3, POLR1A, BRWD1, ZNF487, PTPN11, EPHB1, AGO1, DNAI7, GTF2A1, C4orf50, POLR3H, GPR161, FRY, SAFB, GNB5, CFTR, CEP126, PAK3, PDE3B, TCAF1, RDH11, ENAH, CCAR1, DDHD1, PLCB1, MANBA, SREK1, DIS3L, NKAPD1, ZNF254, OGT, KLHL18, TMEM232, DDR2, ZNF562, CHRM3, PDE4A, BTBD8, ZNF227, ARRB1, NETO1, AXIN2, MGST1, ODF2L, FBXO21, NFIB, CNOT2, MRPS6, FAM161A, FNTA, ALKBH8, PELP1, DNAJA4, RNF19B, LCA5, PRR3, ZNF680, ZDBF2, MDGA2, SLC60A2, CPAP, CAMKK1, NFX1, TCTN1, ZNF436, RPF2, EXOG, EXOSC3, SFMBT2, IFNGR1, SAFB2, TXNL4A, PLAAT3, SAMD12, KCNB1, STXBP5L, PTPN2, MBOAT2, ZSCAN12, TXNDC15, ZKSCAN2, FBXO32, CNOT12, C3orf62, SLC25A36, PPCS, FILIP1L, DDX42, TLR4, GPR26, ERCC6, BCLAF1, PTPRT, NOVA1, SV2B, SND1, ASH1L, NELL2, ICE2, REV3L, KCNH5, KDM5B, DCBLD1, PIAS1, JCAD, RAPGEF1, CLMP, CPM, C16orf46, NUP50, AGAP1, RIOX2, ZMIZ1, ADCYAP1R1, RNF41, UBE2R2, BMS1, RND3, ZNF480, KCNMA1, FAM169A, ANKRD36C, PRDM11, CAMK4, QSER1, DMAC2L, N4BP2, ZNF610, ZFP14, ZMYM4, GSE1, NMT1, ZFP69B, OXNAD1, EMP2, TTLL13, KLF13, CFAP97, PDE3A, ZNF776, BRINP2, RNF168, GPR158, ANK2, GNG11, ELFN2, SYNJ2BP-COX16, ZNF248, LHFPL3, HIPK2, ANO5, ADAM23, KCNJ6, RSL1D1, HS6ST3, MBTPS1, SHISA9, TFIP11, MTERF1, ATRX, SLC4A8, SSTR3, RASGRP1, ATP6V1C1, OPCML, ZFYVE28, CRYL1, ANGPT1, CLCN3, SYNPO2, AKT3, KCNJ9, OSBPL11, QTRT2, SLC12A4, NECAB1, ITPR2, DYNC1LI2, HSPA12B, NR2F1, ZNF226, C12orf43, HECW2, FAM135B, ZNF623, ZNF621, FLRT2, SMC1A, DNAJC15, THRB, EIF4G3, INKA2, SOCS7, WNT5B, CDK9, NBN, VCF1, ZNF573, ZNF225, PPM1A, EIF4B, ATP13A4, DIO2, MGAT5, RIGI, ILDR2, PPP4R2, CEACAM19, TGS1, TEX29, CC2D2B, SKA2, SORBS1, NTM, RGL1, ZEB2, LPCAT1, SLITRK5, ZNF28, LRRTM4, ZNF207, RPAP2, TATDN2, FRMPD4, CRKL, GABRA1, GJA1, MED1, ANTXR2, EXOSC2, USP38, IREB2, ST8SIA1, PODXL, CCDC66, IGF2, TMBIM4, PNISR, ENTPD4, ZNF292, EPB41L1, PPM1D, TVP23C-CDRT4, SCO1, PALM2AKAP2, CALN1, ZNF540, KIDINS220, ERBB4, PTP4A2, MRPL33, SLIT2, TNPO3, DDX6, ADCY1, PRKCE, DDX10, BRAF, SLC25A33, PTCHD4, TMEM127, GNPTAB, CCDC30, PTMA, SLC22A15, MAP1A, ZNF721, PSIP1, FAM120C, ONECUT2, IGF1R, EFCAB5, SLC37A1, IFT38, ZBTB4, PHLPP2, ZNF667, ZNF45, TRUB2, FOXO3, TARDBP, TLK1, ZFP1, GABBR2, ATP8A2, VEGFA, ALDH2, HERC2, INPP5F, DCUN1D1, FIGN, PGRMC2, ZNF791, CD24, THUMPD1, ZEB1, RNF146, CCDC14, TECPR1, RIN2, EMX2, ANKIB1, NFYA, ZNF589, SACS, BTD, ERCC5, RPL37, PANK4, ATP2B1, RABL6, ZNF263, TMTC3, PSMG4, PDRG1, ZNF197, PRDM4, ZNF37A, COA1, CPLX2, ZNF431, UCHL5, AP1M1, PHF3, RPGR, MRM2, GFRA2, KLC1, PDS5A, VPS53, NCBP3, MTMR6, GFM1, TGFB2, UMPS, ZNF81, ZDHHC11B, CCNT2, GRIA4, DPP8, ABLIM3, ERCC6L2, TMX3, PRRX1, PPP2R2D, CFAP91, THAP5, USP53, G3BP2, ZNF138, NAT10, SRGAP3, HSPH1, GABRB2, TSPYL2, PHF20L1, CAMSAP2, MTDH, SPRY4, KLHL8, KRABD4, GATC, PCNX2, SPPL2B, ZNF268, GPBP1, AAK1, ZNF273, BRD10, ZNF230, PARG, RICTOR, ZMAT4, TMEM132C, ZMAT1, KANSL3, RBM41, ZNF345, PAPLN, SUN1, CBY1, ARL10, ZSCAN30, LDAH, ANKRD29, RABGAP1, ARMC8, XPR1, PLXDC2, SCN2A, ST6GALNAC5, RYR2, CNKSR2, NSD1, CSNK2A1, CYB5R4, GCC2, ZNF395, OSBP, CCDC32, MZT2A, NAA40, ZNF527, KRABD2, FAM13A, ZNF611, PIN4, THTPA, TMEM213, RIT1, RAD50, TCF4, HNRNPA3, SCLT1, CEP89, SMN1, IPO7, PLEKHM1, HDIP1, ZNF324, RGPD1, ZNF322, HEATR4, ALG11, ZNF558, PDZD4, ORC6, ZNF445, YKT6, TAF1B, RAB30, C2CD5, RPS29, PEX11A, FAM228B, CRTAP, RAB13, ZNF284, USP49, RBM14-RBM4, PARP8, KIF3C, SOBP, ZNF510, JMY, RBM39, CACNG8, ERG, WRN, SYT14, CCDC8, ZNF451, MINPP1, FEZ1, ZNF12, BAG4, RFPL1, PDIA3, KBTBD11, KDM2A, SPEN, LUC7L3, YAF2, BCLAF3, STIM2, LNPK, PCYOX1L, TMCC1, SPMIP2, MAP1B, ANKRD12, PCNX4, KMT2C, CDH18, DIABLO, ZNF100, ATP9A, PLXNA2, UPF2, APPBP2, DZIP3, SPATS1, MICAL3, MLYCD, DGKG, USP4, PEX5L, KLHL28, ZSWIM7, RSAD1, MAGI1, ZC3H8, SRC, CDKL3, SMG7, UCP3, UBQLN4, ZNF331, SRRM4, SEC23IP, SLC35A1, ZKSCAN1, VIRMA, SATB1, HINFP, EEA1, LATS1, ZGRF1, SLC35F3, HACD4, CFLAR, ARHGAP32, MAPKAPK5, USP8, GSR, UBA6, PLRG1, ARL6IP5, MLLT3, YTHDF2, ATL2, CCDC91, KIF1B, PTPN3, PDE4D, GOLGB1, MTARC1, GPR107, NAA35, DISP2, AKAP8, ZBTB20, SLC9B2, UBN2, SLC6A15, ZNF605, TIPE1, DAB2, YJEFN3, ZBTB7A, AP3M2, SPIN3, BOD1L1, NTRK2, PPP4R3A, LHFPL6, TOR1A, WIPF2, SEC14L1, ITPRID2, NTRK3, SEZ6L, SDK2, OPRL1, GDF11, BAZ2B, ZNF233, ADGRF5, SMIM24, NCOA1, IVD, METTL2B, DBNL, C1RL, CDK5RAP2, CELF4, ZNF91, CAMK2G, ABCA9, NAV2, SYT10, TRDMT1, ZDHHC21, ZFP62, TTC19, DNAJC21, NFIC, GALM, CELF1, ZNF546, ZNF564, ABCB8, CA5B, HABP4, RPL14, SERPINB6, BCO2, CRACDL, BCL2L2-PABPN1, MAP4K2, ATG2B, PAF1, FAM135A, TIPIN, NQO2, C1QL3, FBXO17, DNAAF11, BCL2, SLC24A5, WDR75, GUCY1A1, CEP97, MNAT1, ILRUN, KMT5B, CA10, AMOTL1, COBL, PGGT1B, BDH1, RSPO2, FASTKD1, GPATCH4, SORCS1, GPATCH8, CMC1, IPO9, FGF14, TIAL1, BLTP3B, METTL15, PDGFC, TMEM242, WIPF3, NNT, ZNF785, GATA2, CDK2AP1, INSR, POU6F2, PTCHD1, NDUFAF2, GLIPR1, PER2, SLC24A2, NPIPB12, MDK, ARHGEF3, AP2A2, ANK3, NOAZFP, NCALD, NEU3, TSHZ1, OPN3, FBXL5, PDPK1, NEDD9

Column: 13059_2020_2249_MOESM7_ESM.xlsx-diff_up_old_human-SYMBOL
Genes (939): PRDM4, GABRA1, LRRN3, SEZ6L, UBQLN4, ODAD4, DRC11, LYPD5, MXRA7, IFNGR1, FAM135B, TMEM213, C1RL, PNISR, DNAJA4, XYLB, TMEM150C, SPRY4, MTMR6, HMGCL, GABRB2, EFCAB5, CLIP1, ZNF564, HEATR4, SCLT1, RBM14-RBM4, CFAP97, PARP8, SLC51A, CAMK4, ZDBF2, BRWD1, GPR26, ANKMY2, XAF1, KIAA1549L, AKAP8, PELP1, OGT, SMC1A, ONECUT2, PTMA, STRN3, TIPE1, BCLAF3, UNC13A, ZNF441, DNAI7, PCNX2, ZNF623, ZNF680, PRRX1, DOP1A, SPATS1, PLCXD3, TSC1, QTRT2, ZFP69B, CPM, ZMAT4, SPMIP2, ARHGEF4, RND3, NETO1, ZFP1, NKAPD1, ZKSCAN1, CEACAM19, FASTKD1, MANBA, AGPAT3, CA10, PPARGC1A, TMBIM4, FAM193A, FRY, ILF3, DNAAF11, THRB, ZNF445, AP1M1, VCF1, MET, LRRTM4, UPF2, PPP2R2B, RSAD2, ZNF233, POLR3H, ZNF711, UMPS, FBXL5, PPP4R3A, ZNF791, FIGN, INIP, THTPA, NTRK2, RAB39B, CACNA1A, PDGFC, ZNF331, PLXDC2, NSD1, CMC1, FAM153A, RSPO2, RPAP2, ZFYVE28, METTL2B, GNB5, IFT38, HS6ST3, SLC60A2, NBN, MICAL3, ATF5, ARRB1, DMAC2L, KCNJ6, FLRT2, BCO2, SCN2A, PAK3, PPP4R2, ANKIB1, QSER1, ZNF776, LARP7, TNRC6A, SYT10, KIF1B, UCP3, JMJD6, CEP89, SPIN3, RUNX1T1, OSBPL11, RYR2, TEX29, RAB13, PAF1, SLIT2, NDUFAF2, TRUB2, SYNPO2, RAB30, AKT3, ZNF251, BCL2, UBA6, ZFP14, DENND1B, ZNF263, BOD1L1, ZMYM4, TGFB2, MLLT3, SLC25A36, RPL14, APPBP2, NEU3, TBC1D16, ARMC8, SLC24A4, SEC14L1, WIPF2, ZSCAN12, EEA1, NOL8, DRC3, PDZD4, ATP8A2, ICE2, CSGALNACT1, IFT54, MAP4K2, CEP192, CAMK2G, CRTAP, CDKL3, YAF2, ADAM23, GPR55, TMEM242, PTCHD1, ZMAT1, TLK1, PAPLN, PLBD2, CFAP44, COLEC12, ZNF589, RNF19B, CDH11, TCF4, ATP2B1, BAZ2B, RPGR, PCMTD1, SHISA9, WNT5B, GGCT, PSIP1, ZNF91, ZNF431, SLC4A8, AXIN2, ILRUN, BTBD7, TFIP11, TMEM232, ZNF785, OXNAD1, DDX10, CACNG8, B4GALT4, ZNF302, FGF14, MDM2, WDR20, SYT14, HABP4, SMARCA4, CNKSR2, NUP88, PAQR3, ILDR2, POLR1A, NFIB, RIN2, AMMECR1L, SCN8A, SACS, ZNF616, CACNG2, GCC2, CPAP, SOCS7, DISP2, GUCY1A1, NFIC, ZBTB20, ZDHHC21, RGL1, SLC24A2, SLC6A7, USP4, ZNF227, CASKIN1, OPN3, KDM2A, ZNF324, SRGAP3, FLT1, GNG11, USP38, CNOT12, PRR3, SOD2, PANX1, GPBP1, CCDC144A, XPR1, KCNH5, IGF1R, HYLS1, KIF3C, PEX5L, OPRL1, MDK, TSHZ1, GJA1, VPS53, SCO1, KDM5B, LUC7L3, TNR, SRRM4, ZEB2, USP34, RUBCN, ANGPT1, TMEM132B, PDE3A, ZNF573, SORBS1, IPO9, ZNF292, TIPIN, ATL2, KANSL3, USP8, VIRMA, PDPK1, SPOCK1, MTERF1, ALDH2, FILIP1L, N4BP2, CNOT7, CARD8, LNPK, PDCL, FEZ1, LHFPL3, ZBTB7A, APC, PLCB1, TCAF1, ZNF66, FAM169A, GAL3ST3, NAA40, HDGFL3, ATRX, CTBP2, ZNF436, KIDINS220, HEG1, POLN, L2HGDH, MGST1, ZNF605, PMS1, CRACDL, DNAJC21, DPH3, FMN1, OPRD1, ERCC6L2, SEMA3A, ZNF487, ENAH, ADAM10, SEC23IP, MAGI1, XKR4, ZNF451, PTCHD4, SV2B, ZNF84, TTLL13, ZBTB4, ZNF225, PCYOX1, CCDC149, ZNF565, PSME4, NECAB1, BMS1, UGGT2, WDPCP, CAMKK1, TTC19, TMTC3, PGGT1B, SAMD12, LONP2, TMEM127, SLC24A5, AP3M2, ZNF570, PODXL, HACD4, AJAP1, ULBP3, CHGA, YJEFN3, ANTXR2, MYSM1, ZNF814, TRPC4, PIAS1, ZNF248, BTNL9, ZNF333, ERBB4, ZNF12, BTBD10, TIGD7, DNAJC25, EIF4G3, ABCA9, KCNMA1, PDS5B, ABCB8, MCFD2, GALM, RBM41, CCDC30, TECPR1, COBL, BRINP2, JPH1, THAP5, RIT1, ZMIZ1, MED1, HSPA12B, BTD, SOBP, DDR2, MRPS25, PDE4A, HSPA1L, PLEKHM1, MRPS6, PTP4A2, GLT1D1, USP53, TVP23C-CDRT4, ATG2B, TATDN2, KMT5B, YKT6, CEP57, SUN1, MBOAT2, PDE4D, MAP1B, DBNL, LSAMP, C16orf95, C2CD2, KCNJ9, ZNF28, PRKN, UCHL5, PHF20L1, ZNF207, ANO5, RPS29, FAM13A, CAMTA1, PLXNA4, ZNF675, PDS5A, SAFB, CA5B, GDF11, FAN1, ZNF230, ZNF211, RABL6, FAM161A, NUDCD3, GABBR2, IPO7, SREK1, ST8SIA1, CELF4, TOR1A, KCNA1, TSPYL2, WASHC1, CC2D2B, CBY1, TIAL1, HNRNPA3, RIMKLA, ZNF254, ANK2, GFRA2, CHRM3, ARL17B, OGDHL, ZDHHC11B, PPM1D, DIO2, PDGFRA, ACER2, ZNF226, ENTPD4, FREM2, SMN1, WRN, GSR, CEP97, AP1AR, PARG, BDH1, ZNF721, COA1, ANKRD29, EIF4B, LATS1, ZNF81, ATP13A4, FBXO17, PER2, ZNF398, ZNF454, ITPRID2, NBPF26, ADGRF5, MTCL3, OPCML, TMCC1, EXOSC2, NNT, SRC, RASGRP1, ALKBH8, MRTFB, PHLPP2, CRYL1, NAV2, GOLGB1, CDK2AP1, C3orf62, CD24, ZNF273, CEP120, LDAH, TGS1, BIVM-ERCC5, TIMM17A, KBTBD11, KLK7, SLC22A15, ERGIC2, CYP46A1, KLHL18, ALG2, PDRG1, NMT1, ERG, THEM4, DNAJC10, KMT2E, EXOSC3, CORO1C, KLF13, GVQW3, CFAP91, VEZT, ABLIM3, KRABD5, ZNF277, IVD, EXOG, NOVA1, MTR, STK35, RAPGEF1, UBN2, BLTP3B, PEAK1, ZNF100, SLC35A1, DDHD1, PDIA3, UBXN7, ZNF214, PRKCE, DNAJC15, PLXNA2, SOCS2, LHFPL6, STXBP5L, ALG11, ZNF546, ATP6V1C1, KLHL28, RBM39, CCDC25, ELP2, ZNF550, DNAAF10, ITPR2, RNF111, PHF3, GPATCH4, MYO15A, SAFB2, FAHD2A, RDH11, ROCK2, DCBLD1, GLIPR1, REV3L, CCDC148, CYB5R4, GSTM3, RNF41, GPR107, ACAD8, SMIM24, AGO1, DDX42, RPL37, BRAF, TNRC6C, CAMSAP2, NFAT5, ZSCAN30, MSANTD4, CCDC66, C2CD5, PCYOX1L, ARL10, ENTREP2, KLHL8, ZNF527, SURF6, CDHR1, DIS3, NFX1, RIGI, NCOA1, NCBP3, RSL1D1, STIM2, BRD10, AP2A2, DYNC1LI2, ELAPOR2, TPGS2, CELF5, GRIA4, TBCK, GPR158, GOLM1, SRP19, TXNL4A, ZFP62, IGF2, LPCAT1, RAD50, ZKSCAN2, SPPL2B, ZNF540, EPB41L1, GATA2, PRDM11, DIABLO, IGFBP5, RAB40B, PLAAT3, CREB1, PALM2AKAP2, NIPAL2, PPCS, MBTPS1, AGAP1, EPHB1, TUNAR, UBE2G2, VEGFA, CHD5, MNAT1, VTI1A, ZNF322, ZNF37A, CDH18, MTERF4, CHURC1-FNTB, AKTIP, JMY, KATNBL1, TRIO, DZIP3, ANKRD12, USP13, PLEKHA6, NR2F1, GTF2A1, NEDD9, PTPRT, FNTA, CCDC14, ELFN2, CSMD3, ZNF558, TMX3, ANAPC1, SSTR3, SLC35F3, RICTOR, CHIC1, GTF2H5, NR2E1, GFM1, NAT10, DDX6, ZNF138, FAM228B, NQO2, RPF2, YWHAH, ARHGAP21, LCA5, ERCC6, MRRF, ZC3H8, ERBIN, CACNA1E, ZNF667, RNF146, ORC6, PTPRD, DPP8, BCL2L2-PABPN1, PSMG4, ANKRD36C, MYOM2, KLC1, RGPD1, KAT6A, CCDC32, BMP4, SLC12A4, CFTR, RASSF4, ZNF284, IREB2, MAP1A, GPR161, AAK1, SAP30L, ASH1L, HSPH1, HDIP1, CRKL, OSBP, NFYA, NXN, SIRT5, AMOTL1, TTC39B, ERV3-1-ZNF117, TMEM132C, LSG1, CHCHD7, CPLX2, ZNF610, CDK5RAP2, THUMPD1, C16orf46, SPATA2, SMARCC2, MTAP, SLC6A15, LGI2, KRABD2, POU6F2, DPF3, HINFP, TADA2A, MTDH, RSAD1, ARID1A, SLITRK5, CCAR1, DIS3L, CELF1, ZNF621, BTBD8, CHMP7, SERPINB6, GNPAT, GNPTAB, DAB2, EMX2, TMEM126B, FBXO21, BAG4, DDX23, STAC2, SATB1, TYW1, GSE1, RIOX2, MCF2L, C14orf132, PCNX4, SKA2, ANKRD11, KMT2C, TCTN1, TSC22D2, HECW2, PPM1A, ZSWIM7, IPO8, CCDC91, KCTD1, TMEM41A, NCALD, WDR75, SYNJ2BP-COX16, INPP5F, MSH3, SFMBT2, ZGRF1, CCDC8, DCUN1D1, SPEN, RSRC2, C12orf43, SDK2, PTK2, BDP1, MRPL33, PGRMC2, ZNF189, PDE3B, SND1, VIPR1, HERC2, PTPN3, SLITRK4, DCAF5, TMEM268, ZNF773, NELL2, PANK4, SLC9B2, FOXO3, ZNF268, TAF1B, TRDMT1, MAPKAPK5, KRABD4, MRM2, INSR, ZNF480, MINPP1, ZNF576, ST6GALNAC5, RNF168, ZNF395, CNOT2, SLC9A7, ATP9A, TNPO3, RFPL1, SNIP1, GORAB, NAA35, ST8SIA5, ZNF562, MGAT5, ARL6IP5, CALN1, ZNF611, KCNB1, ZNF45, C1QL3, CCNT2, TLR4, ADCY1, PWWP2A, ZEB1, SLC37A1, NOAZFP, NSRP1, ZNF510, CLMP, ZNF585A, NPIPB12, PTPN2, WIPF3, ARHGAP32, CEP126, PPP2R2D, DNAJB14, INKA2, TRIM33, RNF145, MAP3K13, DGKG, ZNF345, PTPN11, SLC25A33, USP49, ANK3, NTRK3, ARHGEF3, TARDBP, MAGI3, BMERB1, CENPV, RRAGC, MZT2A, CLCN3, METTL15, CFLAR, PIN4, EMP2, TTF1, ARID1B, NUP50, RABGAP1, NSL1, ODF2L, PMP2, CDK9, TASOR, UFC1, ADCYAP1R1, FRMPD4, TRIM44, SETD3, YTHDF2, NTM, ZNF660-ZNF197, RABGAP1L, MAML1, SORCS1, CSNK2A1, SLC16A7, FBXO32, CLASP1, EPS15, HIPK2, TAB2, UBE2R2, PLRG1, PEX11A, SHPRH, HMGN3, MTCP1, FAM120C, MLYCD, C4orf50, MDGA2, GATC, TXNDC15, G3BP2, ARL13B, GPATCH8, MSH6, BCLAF1, FAM135A, SMG7, JCAD

Column: 13059_2020_2249_MOESM7_ESM.xlsx-diff_up_old_autr_human-ENSEMBL
Genes (226): ATP6V1C1, SLC35A1, CHURC1-FNTB, YAF2, PDS5B, ZNF776, TSHZ1, ALG2, METTL15, SPATA2, GDF11, ZDHHC21, ANTXR2, COBL, CACNG8, PSMG4, ATP13A4, MLLT3, SEC23IP, ST6GALNAC5, HS6ST3, LDAH, TTF1, TLR4, NFYA, VTI1A, ZC3H8, GLIPR1, VEGFA, GABBR2, LGI2, DCAF5, ZNF248, L2HGDH, IGF1R, CFAP91, MTCP1, FAM169A, LRRTM4, MAGI3, VCF1, NFIC, AAK1, SCLT1, JMY, ZNF207, ZNF345, KCNB1, PMP2, SMG7, ZNF480, PSIP1, DENND1B, BRWD1, NOL8, FLRT2, IPO9, OPN3, FEZ1, CARD8, COA1, ULBP3, LHFPL3, KLHL8, FBXO32, EPB41L1, DAB2, ABCA9, PIAS1, RIN2, ZNF277, HNRNPA3, CA10, TMEM132C, DPP8, ZNF28, PRKCE, PTPRD, CSGALNACT1, THEM4, CRTAP, TRDMT1, GSTM3, EIF4B, ST8SIA5, XAF1, KCTD1, ZFP14, DPF3, SRGAP3, DDHD1, FBXL5, TMEM213, VPS53, DDX6, TMCC1, ZKSCAN1, TIAL1, PDGFC, CD24, IVD, WDPCP, TVP23C-CDRT4, AP1AR, CNOT2, KIAA1549L, ONECUT2, ZBTB20, CDK2AP1, ERBB4, DOP1A, ANAPC1, ZNF616, QTRT2, ZNF546, HMGN3, ZNF451, PLCB1, NR2E1, PLXNA2, CFLAR, CHCHD7, SND1, ZMAT4, NUDCD3, XYLB, KLC1, CHIC1, DPH3, CFAP44, EPHB1, MCFD2, SIRT5, TCAF1, OPCML, NUP88, PTPN11, MTR, TSC1, MGST1, ZSCAN12, RNF111, CPAP, ADAM23, ELP2, ZNF37A, ZNF302, LATS1, RPL37, ADGRF5, CACNG2, CDK5RAP2, SRRM4, DNAJC21, JCAD, PARG, ARID1B, LNPK, THUMPD1, PLRG1, PLCXD3, PLXNA4, MDGA2, SLC24A2, CCDC149, AGAP1, GRIA4, LHFPL6, TLK1, MXRA7, ROCK2, DRC11, NIPAL2, RBM41, ZBTB7A, ZNF268, NAA35, BCLAF3, MNAT1, CELF1, CC2D2B, FRMPD4, SLIT2, ZNF605, ZNF667, NEDD9, SAMD12, GPR26, NECAB1, CELF4, FOXO3, FASTKD1, MTERF4, CA5B, DIO2, PNISR, STIM2, GAL3ST3, MRPS25, TTC39B, KCNA1, TAB2, KCNMA1, CALN1, TGFB2, NSL1, SMC1A, ANK3, ODF2L, ZNF721, MBOAT2, RSRC2, ZNF331, HIPK2, PALM2AKAP2, RBM39, MINPP1, SEMA3A, ZNF100, DYNC1LI2, TCF4, TRIM44, MCF2L, ZNF621, NETO1, KRABD4

Column: 13059_2020_2249_MOESM7_ESM.xlsx-diff_up_old_autr_human-SYMBOL
Genes (227): LHFPL3, FEZ1, NAA35, IGF1R, NEDD9, SMC1A, ZNF345, JCAD, DNAJC21, MTERF4, MLLT3, ZNF277, HNRNPA3, MGST1, ZNF100, ONECUT2, CCDC149, THUMPD1, SRGAP3, NFIC, SIRT5, OPCML, ELP2, ANTXR2, CA10, CA5B, ANK3, SMG7, MINPP1, EPHB1, BRWD1, FBXL5, PMP2, TLK1, PALM2AKAP2, COBL, ODF2L, MAGI3, CD24, DAB2, FAM169A, HIPK2, VTI1A, METTL15, CHIC1, GSTM3, CHCHD7, CDK5RAP2, DDX6, RIN2, GAL3ST3, QTRT2, PDS5B, CRTAP, ZNF37A, LNPK, RNF111, LGI2, PLCB1, KCNA1, VEGFA, MXRA7, VCF1, DPF3, ZDHHC21, VPS53, ZNF605, TMCC1, OPN3, CFAP44, RBM41, FBXO32, TRDMT1, PSIP1, DPH3, MRPS25, HMGN3, ZNF302, DPP8, AGAP1, TTC39B, ST8SIA5, NOL8, PARG, TMEM132C, PIAS1, ZKSCAN1, CELF1, ANAPC1, SLC24A2, KCTD1, SAMD12, RSRC2, CALN1, NIPAL2, ZNF776, SEC23IP, ST6GALNAC5, PSMG4, ZNF207, ZSCAN12, ROCK2, CACNG8, ZBTB20, L2HGDH, XYLB, TAB2, ATP13A4, NFYA, PTPRD, CFLAR, TSHZ1, IVD, BCLAF3, ZNF28, TSC1, LDAH, TCF4, THEM4, ZNF721, NUP88, AP1AR, ZNF248, TLR4, ZNF616, HS6ST3, EPB41L1, FASTKD1, RBM39, KLHL8, IPO9, DDHD1, NUDCD3, CSGALNACT1, DIO2, DCAF5, PLXNA2, MCFD2, CNOT2, FLRT2, ABCA9, AAK1, TCAF1, LHFPL6, NECAB1, NETO1, MTR, TVP23C-CDRT4, LATS1, MTCP1, KCNMA1, MNAT1, ZNF546, ULBP3, JMY, CFAP91, ERBB4, TRIM44, TTF1, ZNF621, CC2D2B, WDPCP, ZFP14, SEMA3A, PTPN11, SCLT1, SLIT2, KLC1, MTCL3, GPR26, COA1, PDGFC, ADGRF5, MBOAT2, ARID1B, ZNF667, ZNF268, GLIPR1, PLXNA4, STIM2, CDK2AP1, ZBTB7A, GRIA4, SND1, CARD8, SPATA2, DRC11, ZC3H8, DOP1A, KRABD4, DENND1B, NSL1, CACNG2, SRRM4, GABBR2, PLCXD3, KIAA1549L, PNISR, XAF1, PLRG1, MCF2L, MDGA2, ZNF331, ZNF451, ZNF480, NR2E1, ATP6V1C1, FOXO3, ALG2, CHURC1-FNTB, CPAP, DYNC1LI2, RPL37, EIF4B, KCNB1, ZMAT4, YAF2, ADAM23, CELF4, SLC35A1, PRKCE, TMEM213, LRRTM4, GDF11, TIAL1, TGFB2, FRMPD4

Column: 13059_2020_2249_MOESM8_ESM.xlsx-m6A_players_RNAseq_massspec-RNA-seq
Caption: WT poly (A) + RNA compared to 5XFAD (Fig. 5b). Interestingly, we observe an **8**  Additional file 8: Table S7. List of differentially methylated genes between FAD and WT and how they correlate with protein levels
Genes (9): FTO, YTHDF2, ALKBH5, METTL3, YTHDF3, YTHDF1, WTAP, RBM15, METTL14

Column: 13059_2020_2249_MOESM8_ESM.xlsx-diff_down_FAD_WT_protein_levels-gene
Genes (123): NCALD, ADCY1, DUSP26, SREBF2, DOCK3, PRRC2B, SBNO1, MPP2, EPB41L1, CMTM3, HK1, TMSB4X, TRRAP, AJAP1, FAM53C, TAFA5, GRIA1, SHANK1, CHRM1, MFSD6, SRGAP3, HIRA, GRIK5, KLF16, DNAL4, RASSF3, GRIA4, AMFR, CAMK2G, RALBP1, GRM1, NRSN2, RAB11B, ATP2B2, DGKZ, MCEE, ARHGAP35, MEGF8, EFR3B, ENC1, CYB5R3, CELF5, LPGAT1, DISP2, LIMCH1, SLC24A3, FHIP2B, GJA1, ELFN1, MAP2K7, TMED7, HIVEP3, NIPAL3, SYNJ1, NRSN1, CDK5R1, KCNJ4, TJP1, TNK2, CACNA1E, LRRC8B, PAFAH1B2, FAM168A, FAM169A, MEIS2, ATF7IP, TTPAL, FAM171A2, DZANK1, SNN, LONRF2, PPP3CB, LAMC1, LAMTOR1, DENND5A, SHISA7, HCN2, RHBDL1, ANKRD40, SH3PXD2A, KCNC4, AGPAT4, NRP2, AAK1, ATP9A, KCNJ9, OLFM1, MLLT11, EPDR1, LHFPL4, KCNV1, KCTD2, MPPED1, RPTOR, ACVR2A, ZFAND5, ARHGEF17, GRIA2, PIP4K2B, PDE10A, NTRK2, MAST3, S100B, HSPA12A, KCNQ2, PDIA3, GNB5, DVL3, FLT1, ZBTB18, BSN, NRXN1, TMSB10, TLK1, LRPAP1, SSR1, PARK7, LRRN3, CAMK2N1, TMEM184B, GDA, WIPI2, FAM171B
